Paper: PMC9876001
Gene lists read by software from the paper's tables and supplementary files (Rummagene). Names were converted to human gene symbols, whatever the organism studied; row order is not kept.

Column: medi-102-e32763-s007.xlsx-Sheet1-gene
Genes (27): ABCC2, APC, ATM, BRCA2, BTG2, CEP135, CEP250, CLASP1, DLG2, EPHB6, FGF12, GRIN2A, HGFAC, KSR2, PDCD1, PDGFD, PIK3CD, PIN1, PPP2R2C, RASA1, SLC1A5, SLC9A1, SPAG9, TEX29, TIPE2, TNRC6C, YWHAG

Column: medi-102-e32763-s006.xlsx-table_S6-GENE_SYMBOL
Genes (7): CEP135, CEP250, GRIN2A, KSR2, MAP4, SPAG9, YWHAG
